Paper: PMC7252778
Gene lists read by software from the paper's tables and supplementary files (Rummagene). Names were converted to human gene symbols, whatever the organism studied; row order is not kept.

Column: icrm-08-2613.nxml--Gene
Caption: (**Table 1**)  Genetic Culprits Implicated in Brugada SyndromeSCN5AGPD1LCACNA1CCACNB2bSCN1BKCNE3SCN3BHCN4KCND3KCNJ8CACNA2D1KCNE5RANGRFKCND2TRPM4SCN2BPKP2ABCC9SLMAPKCNH2SCN10AFGF12SEMA3A
Genes (22): RANGRF, KCNE3, TRPM4, KCND3, ABCC9, SCN2B, HCN4, CACNA1C, GPD1L, KCNE5, SCN10A, SCN3B, KCNH2, CACNA2D1, FGF12, PKP2, SCN5A, SLMAP, KCND2, SCN1B, KCNJ8, SEMA3A
